Source: Rummagene, which extracts columns of genes from supplementary tables. Genes are given as human symbols even where the study used another organism, and not in the table's order.

Genes (902): A2M AADAT ABCC5 ACKR4 ACOT4 ACTB ACVR1 ACVR2B ADA2 ADAMTS2 ADAMTS7 ADGRA2 ADGRE1 ADGRG1 ADM2 ADNP2 ADPRH AGA AGAP1 AGO2 AGTRAP AHCTF1 AIF1 AIF1L AK2 AKAP12 AKR1C1 ALAD ALDH3A2 ALDH3B1 ALG10 ALG10B ALKAL2 ALOX5AP ANGPT1 ANKRD33B ANKS1B ANXA11 ANXA5 ANXA7 AOAH AP3S2 AP5B1 APLP2 APOBR APOC2 APOD APOE APOL1 APP ARC ARGLU1 ARHGAP1 ARHGAP10 ARHGAP30 ARHGAP39 ARHGAP5 ARHGDIB ARHGEF25 ARL5B ARL6IP5 ARMH1 ARPC1B ARPC4 ARPC5 ARPIN-AP3S2 ARSB ASAH1 ASAP3 ASPNAT ATL3 ATOSB ATP10A ATP1B1 ATP5MF ATP6V0D1 ATP6V0E1 ATP6V1E1 ATP8B4 BABAM2 BCL2L13 BCLAF1 BEST3 BID BIN1 BIN2 BLOC1S1 BMAL2 BMI1 BMP2 BRK1 BRMS1L BST1 C19orf38 C1RL C1S C1orf162 C3orf52 C6orf47 C8orf44-SGK3 CACNA2D2 CACNB2 CALD1 CAMK1 CAMKK1 CAMKK2 CAP1 CAPZB CARMIL3 CASKIN2 CASP1 CATSPER1 CBS CBX4 CCDC125 CCDC171 CCL17 CCN2 CCN3 CCND1 CCNT1 CD101 CD151 CD248 CD300A CD300C CD300LF CD4 CD68 CD8B CD93 CDK14 CDO1 CEBPE CEMIP CEMIP2 CERS2 CES1 CFAP410 CFAP46 CFD CFL1 CH25H CHD1 CHML CHMP2A CHMP4A CHP1 CHRNA3 CHST13 CHST3 CLEC3B CLHC1 CLN8 CLTCL1 CLU CNPY3 COBLL1 COL1A1 COL1A2 COL27A1 COL5A1 COL6A1 COL6A3 COMMD5 CORO2A CORO6 CPSF6 CR1 CR2 CRADD CREB5 CRIP2 CRYM CSRP2 CSTA CTDSP1 CTSA CTSC CTSG CTSS CTSZ CUL5 CX3CR1 CXCR2 CYB5R1 CYBRD1 CYGB CYP27A1 CYP2S1 CYTH3 CYTL1 DAB2IP DBF4 DCAF11 DCAF16 DCHS2 DDX23 DEFB1 DGCR2 DHRS7 DHRS7B DHRS9 DIRAS1 DLEU7 DLG5 DLL1 DLL4 DLX4 DMXL2 DNAJB14 DNLZ DNTTIP1 DOCK1 DOK1 DPEP2 DPF3 DPYD DSEL DTNB DUS2 DUSP16 DUSP4 DYNLT5 DYRK3 EDDM13 EDEM2 EFCAB5 EFEMP1 EIF2AK3 EIF4E2 ELFN1 ELL2 ELOVL2 ELOVL6 EMILIN2 EMP2 ENTPD7 EPHA3 ERLIN1 ERMAP ERMP1 ESPNL ETAA1 ETV4 F2RL3 FADS3 FAM117A FAM167A FAM169A FAM171A1 FAM222A FAM47E-STBD1 FAM53B FAM76B FAM89A FARP2 FBLN2 FBP1 FBXO33 FBXO36 FCER1G FDX1 FFAR1 FGF9 FGL2 FGR FHIP2A FIG4 FKBP1A FLOT2 FLT1 FMN1 FNBP1 FNDC10 FNDC3B FOXL2 FOXL2NB FPR2 FRMD4A FST FSTL1 FSTL4 FTCDNL1 FTL FUCA2 FZD6 FZR1 GABARAP GABARAPL2 GAL3ST2 GAL3ST4 GALNS GALNTL6 GAS2L3 GATA6 GBA1 GHRL GIMAP1 GIMAP1-GIMAP5 GJA1 GLB1 GLIPR2 GLS GMPR2 GNA11 GNA13 GNAI1 GNAI2 GNG5 GNPDA1 GNS GP9 GPATCH2 GPD2 GPR146 GPR68 GRAMD1C GRB2 GRIK5 GRN GSDME GSK3A GSR GYG1 H2BC12 HAGH HAL HAUS3 HCK HCLS1 HCRTR1 HECTD2 HECW1 HEG1 HEXB HEY2 HHIP HLA-DOA HLA-DPB1 HMGCL HMX2 HNMT HOMER1 HOMER3 HS1BP3 HS6ST1 HSD3B7 HSF2 HTATIP2 HYAL3 IBA57 ICOSLG ID3 IDH1 IDI1 IFITM10 IFT57 IGFBP3 IGFBP4 IGLON5 IL10RB IL1RN IL2RA ILK INPP5B IQCJ-SCHIP1 IRX1 IRX2 IRX3 ITGA1 ITGB2 JAG1 JAG2 JAKMIP1 JMJD1C JSRP1 KATNAL2 KCNE3 KCNJ15 KCNJ16 KCNK9 KCNQ2 KCNS3 KCTD17 KHDRBS3 KIRREL1 KLHL24 KLHL26 KRT23 LAMP1 LAMTOR1 LAX1 LCMT1 LCOR LCP1 LDB2 LDLRAD4 LEPROT LGALS12 LGALS3 LGI4 LILRA6 LIMS1 LIMS3 LIMS4 LOC102723996 LOXHD1 LOXL2 LRG1 LRMDA LRP6 LRRC25 LRRC32 LRRK2 LSM6 LTA4H LY86 M6PR MACROD1 MAN2B2 MAP4K3 MAPKAPK3 MBNL2 MCAM MCTP1 MCTP2 MDM4 MEA1 MED8 MEFV MEIOC MELTF MEX3A MFAP2 MFAP3L MFSD1 MGAT1 MGST2 MICU1 MIER3 MINDY1 MKKS MLX MMP24-AS1-EDEM2 MN1 MPEG1 MRPL33 MRTFA MS4A3 MS4A6A MS4A7 MSGN1 MSRB1 MSRB3 MSX1 MTARC1 MTF1 MTHFD1L MTHFS MTSS2 MTUS1 MUC20 MUC4 MYBPC2 MYL12A MYL6 MYLK MYO5C MYO6 MYPOP MYT1L N4BP2 N4BP3 NAAA NAGA NAGK NAIP NANP NAP1L5 NATD1 NCAM1 NCEH1 NCF2 NCOA7 NCS1 NCSTN NDE1 NDRG4 NDST1 NDUFAF5 NECAP2 NEDD8 NEDD8-MDP1 NEIL1 NFAM1 NFE2 NFE2L1 NFYC NGFR NHSL1 NID2 NKD2 NOD2 NOP10 NPL NPTN NPTX1 NPY NR4A2 NR4A3 NRG3 NRG4 NRROS NRTN NSFL1C NSUN7 NT5E NTRK1 NTSR1 NUFIP2 NUMB ODC1 OLIG1 OPRK1 ORMDL2 OS9 OSCAR OSTF1 OVGP1 P2RX4 P2RY2 P4HB PABPN1L PACSIN1 PADI4 PAG1 PAK1 PARD3 PARL PCBD1 PDCD1 PDCD6 PDE2A PDE4A PDE4D PDE4DIP PDE5A PDGFA PDGFB PDGFD PDGFRB PDIA4 PDLIM5 PECAM1 PEX5 PF4 PGAM1 PGD PHACTR3 PIGS PIK3C3 PIK3CB PIK3CD PILRA PIM3 PINK1 PITX1 PIWIL4 PKN2 PLA2G2C PLA2G4A PLAC8 PLCXD2 PLOD1 PLPP1 PM20D1 PNMT POLE4 POLN POLR2G POSTN POTEI POU2AF3 PPARG PPBP PPM1E PPM1J PPM1M PPP1R11 PPP1R27 PRAM1 PRAME PRCD PRCP PRDM2 PRDX5 PRICKLE1 PRKACA PRKCD PRKCG PRKD2 PRR13 PRR7 PRSS12 PRXL2A PSAP PSMC3IP PSMD4 PSTK PSTPIP2 PTAFR PTH1R PTK6 PTK7 PTPN3 PTPRD PTS PTX3 PVRIG PXDC1 PXDN PYGL PYM1 QSOX1 RAB11FIP2 RAB27A RAB3D RAB5B RAI14 RALB RANBP3L RANBP6 RASAL2 RASGEF1B RASGRP4 RASL10A RBM15 RBM38 RBM44 RBPMS2 RCN2 RELL1 RETN RETREG2 RFLNB RGL1 RGS13 RGS18 RHBDL1 RHOV RLF RNASE2 RNASE3 RNASE6 RNF103 RNF138 RNF167 RNF5 RNPEP RPA2 RPRML RTF2 RTN3 RTP5 RXFP2 S100A11 S100A6 SACS SAXO2 SBF1 SCAMP2 SCIMP SCN5A SCPEP1 SDF2 SEC11A SEC23B SELPLG SEPTIN4 SERPINA1 SERPINE2 SFMBT2 SGIP1 SGK3 SH2D4A SH2D4B SH3BP4 SHANK3 SHISA5 SHISA8 SIGLEC5 SIGLEC6 SIGLEC7 SIRPA SIRPB1 SIRPD SKIL SKOR1 SLC16A10 SLC16A14 SLC16A3 SLC16A5 SLC24A4 SLC25A20 SLC25A32 SLC25A36 SLC29A3 SLC2A14 SLC36A1 SLC37A2 SLC38A11 SLC39A11 SLC40A1 SLC41A1 SLC4A3 SLC4A7 SLC66A1 SLC66A3 SLC6A3 SLC7A5 SLCO4A1 SLCO4C1 SLIT2 SMAD9 SMARCD3 SMCO4 SMO SNCB SNRPA1 SNTB1 SNTB2 SNX10 SNX11 SNX17 SNX20 SNX27 SOCS4 SOCS6 SORT1 SOX11 SOX8 SPAG6 SPG21 SPHK1 SPI1 SPNS2 SPR SPRYD3 SQOR SRGN SRSF10 SRXN1 ST8SIA5 ST8SIA6 STAC3 STAG3 STIM2 STPG1 STXBP2 SULT1B1 SUMF1 SV2A SYK TACC1 TADA3 TAF12 TALDO1 TAMALIN TANGO2 TBC1D13 TBC1D2 TBC1D30 TBL2 TBXAS1 TCF4 TDRD7 TDRD9 TERF1 TEX2 TF TFCP2 THY1 TIAM2 TIMM23B TINAGL1 TLCD3A TLE1 TLR4 TM6SF1 TM9SF4 TMED9 TMEM135 TMEM144 TMEM170B TMEM178A TMEM214 TMEM216 TMEM217 TMEM243 TMEM71 TMEM94 TNFRSF18 TNFRSF21 TNFSF10 TNFSF12 TNFSF12-TNFSF13 TNFSF13 TNFSF4 TNNT3 TOLLIP TOR4A TPD52 TPK1 TPP1 TRAF3IP3 TRAPPC1 TRAPPC3 TREML1 TRIM2 TRIM27 TRNAU1AP TSKU TSPAN31 TSPAN9 TTC28 TTLL10 TWF1 TYROBP UBAC2 UBTD1 UBXN10 UBXN2B ULBP1 USB1 USP16 USP2 USP36 USPL1 UST UTP15 VAMP1 VAMP8 VASH2 VASN VASP VAT1 VENTX VGF VIPAS39 VIPR2 VNN1 VPS25 VPS33A VPS37C VRK3 VSIR VTI1B WBP2 WDR54 WFS1 WHRN WTAP XIRP1 XPNPEP3 YIPF1 YOD1 ZBTB21 ZBTB26 ZBTB43 ZBTB5 ZBTB7B ZDHHC11B ZDHHC3 ZMAT2 ZNF10 ZNF121 ZNF136 ZNF292 ZNF331 ZNF333 ZNF417 ZNF432 ZNF433 ZNF438 ZNF442 ZNF469 ZNF484 ZNF521 ZNF551 ZNF570 ZNF614 ZNF704 ZNF708 ZNF709 ZNF721 ZNF736 ZNF800 ZNF805 ZNF85 ZNF891 ZRANB2
Column: 41467_2022_32266_MOESM7_ESM.xlsx-Data4-Unnamed_16
Caption: our discovery cases. First, expression-based marker genes were identified for each cluster (Supplementary Data **4**)  Supplementary Data 4

Genes (25): ABCA13 ACBD5 ACTN4 ADAMTS9 ANKS1B ARHGEF10L ARID3A BEX1 CHD4 DCAF4L2 FEM1B FLT3 GPC1 KLK2 KRAS MEF2C NLRC4 NRAS PIK3CA PTPN11 RNF213 SPI1 STOX2 TP53 TRAF4
Column: 41467_2022_32266_MOESM14_ESM.xlsx-Data11-Unnamed_1
Caption: pathway mutations (Supplementary Figs. 5f and 13 and Supplementary Table 5 and Supplementary Data **11**)  Supplementary Data 11

Genes (10): CCND1 EPS15 IKBKE KMT2A MLLT10 MPZL3 PKNOX2 PLEKHA7 RNF214 SCN4B
Column: 41467_2022_32266_MOESM13_ESM.xlsx-Data10-Unnamed_4
Caption: failed to detect 6 of 19 (32%) subclonal mutations with variant allele frequencies (VAFs) <**10**  Supplementary Data 10

Genes (16): AFF1 AFF2 DOCK11 DOP1B ECHDC1 FOCAD JAKMIP1 KMT2A MLLT1 MLLT3 PAN3 SPATA13 TAC4 UBASH3B XYLT1 ZNG1A
Column: 41467_2022_32266_MOESM13_ESM.xlsx-Data10-Unnamed_8
Caption: failed to detect 6 of 19 (32%) subclonal mutations with variant allele frequencies (VAFs) <**10**  Supplementary Data 10

Genes (7): CHD4 FLT3 KRAS NRAS PIK3CA PTPN11 TP53
Column: 41467_2022_32266_MOESM15_ESM.xlsx-Data12-Unnamed_1
Caption: Supplementary Data 12

Genes (38): ADD2 CES1 COL1A1 CPNE8 FLT1 HOXA10 HOXA2 HOXA6 HOXA7 HOXA9 IFI44L KCNH8 LGR5 LPAR3 MME MPP7 NCKAP5 PCDH10 PDGFC PENK PHLDB2 REN RHOBTB1 RUNX2 SGIP1 SHROOM3 SLC16A9 SLC6A3 SLFN5 SMAD1 SORBS2 SOX11 SPAG16 STAR TMEM100 TTC12 VIPR2 ZNF503
Column: 41467_2022_32266_MOESM8_ESM.xlsx-Data5-Supplementary_Data_5_Dual-omics_molecular_markers_of_infant_ALL_ICs
Caption: IC3, and IC4, respectively (Fig. 2a, b and Supplementary Fig. 6c and Supplementary Data **5**)  Supplementary Data 5

Genes (31): ALPL CD36 CPNE8 CRYM DES DHRS9 DNTT DPEP1 FCER1G FLT1 INPP5J KCNK17 KIF26A KLHL26 LRRC14B NRXN3 PACSIN1 PDGFC PDGFRB PPP1R3G PPP2R2B RASAL1 RXFP1 S100A16 S100P SLC22A11 SMTNL2 STAR TBC1D16 TRIM72 WFS1
Column: 41467_2022_32266_MOESM8_ESM.xlsx-Data5-Unnamed_7
Caption: IC3, and IC4, respectively (Fig. 2a, b and Supplementary Fig. 6c and Supplementary Data **5**)  Supplementary Data 5

Genes (73): ADAMTS7 ADCY6 AGAP1 ANKRD33B AQP1 BEST3 CD163 CD34 COL19A1 COL23A1 DTX1 DTX3 E2F5 EBF3 ESPNL F3 FAM177B FCRL1 FCRLA FERMT2 FHIT FLT4 GAS1 GJA1 GPR176 HRH1 IFITM1 IKZF2 IL1R2 JAG1 JAKMIP1 LCN10 LGR6 LILRA4 LRRC14B MME MMP17 NFATC4 NHERF2 NT5E P2RX5 PDE4D PHLDB1 PHLDB2 PLCH2 PLEKHG4B PM20D1 PON2 PTCRA PTPRD RADIL RANBP3L RNASE1 RNASE2 ROR1 SCML4 SERP2 SHROOM3 SLC6A3 SLIT2 SMOC1 TLCD5 TMEM100 TMEM150B TNFRSF13B TNFRSF21 TNNT3 TPBG VIPR2 WDFY3 ZNF423 ZNF503 ZNF521
Column: 41467_2022_32266_MOESM8_ESM.xlsx-Data5-Unnamed_14
Caption: IC3, and IC4, respectively (Fig. 2a, b and Supplementary Fig. 6c and Supplementary Data **5**)  Supplementary Data 5

Genes (9): AFF1 AIP EPS15 FOCAD HSPA8 KMT2A KNTC1 MBNL1 MLLT1
Column: 41467_2022_32266_MOESM6_ESM.xlsx-Data3-Unnamed_1
Caption: discovery cohort. In total, 111 fusion transcripts were identified and experimentally validated (Supplementary Data **3**)  Supplementary Data 3

Genes (12): AFF1 AFF2 EPS15 HSPA8 JAML KMT2A LSG1 MLLT1 MLLT10 MLLT3 SCN4B SPATA13
Column: 41467_2022_32266_MOESM6_ESM.xlsx-Data3-Unnamed_4
Caption: discovery cohort. In total, 111 fusion transcripts were identified and experimentally validated (Supplementary Data **3**)  Supplementary Data 3

Genes (28): APEX1 C1QTNF4 CD34 CDCA7 CYTL1 EEF1B2 EGFL7 EIF3E HNRNPA1 HOPX ITM2A LDHB MLLT3 NPM1 PRDX1 PRSS57 RPL10A RPL3 RPL7 RPL7A RPS14 RPS18 RPS3 RPS3A RPS4X SMIM24 SPINK2 TAOK3
Column: 41467_2022_32266_MOESM9_ESM.xlsx-Data6-Supplementary_Data_6_Lineage_cell_type_markers_obtained_from_the_fetal_liver_and_embryonic_single_cell_transcriptomics_studies_ref_22_27
Caption: type markers defined by a single-cell transcriptomics study of human fetal livers (Supplementary Data **6**)  Supplementary Data 6

Genes (28): ACTG1 ACY3 ADA CD7 CD79A CD79B CD99 CDK6 EBF1 FBXW7 IGLL1 ITGA4 JCHAIN LAT2 LTB MACROH2A1 NREP PTMA RGL4 RNASEH2B SEPTIN9 SMIM24 SOX4 STMN1 UHRF1 UMODL1 VPREB1 ZCCHC7
Column: 41467_2022_32266_MOESM9_ESM.xlsx-Data6-Unnamed_1
Caption: type markers defined by a single-cell transcriptomics study of human fetal livers (Supplementary Data **6**)  Supplementary Data 6

Genes (30): AURKB CD24 CD79A CD79B CENPF DNTT H1-2 H1-3 H1-4 H2AZ1 H4C3 HMGB1 HMGB2 HMGN2 IGLL1 MKI67 NUSAP1 PCLAF PTMA RRM2 SMC4 STMN1 TCL1A TOP2A TUBA1B TUBB TYMS UHRF1 VPREB1 VPREB3
Column: 41467_2022_32266_MOESM9_ESM.xlsx-Data6-Unnamed_2
Caption: type markers defined by a single-cell transcriptomics study of human fetal livers (Supplementary Data **6**)  Supplementary Data 6

Genes (27): CCND3 CD24 CD72 CD79A CD79B CD9 CENPF CMTM8 CXCR4 H1-3 H4C3 HMGB1 HMGB2 HMGN2 IGLL1 LAPTM5 MKI67 NUSAP1 PDLIM1 PTMA RCSD1 STMN1 TCL1A TOP2A UBE2C VPREB1 VPREB3
Column: 41467_2022_32266_MOESM9_ESM.xlsx-Data6-Unnamed_3
Caption: type markers defined by a single-cell transcriptomics study of human fetal livers (Supplementary Data **6**)  Supplementary Data 6

Genes (23): BIRC3 BTG1 CD24 CD37 CD52 CD79A CD79B CD83 CLEC2D CXCR4 FCRLA HERPUD1 LTB MS4A1 MZB1 NCF1 NIBAN3 RALGPS2 SMIM14 SP140 SPIB TCL1A VPREB3
Column: 41467_2022_32266_MOESM9_ESM.xlsx-Data6-Unnamed_4
Caption: type markers defined by a single-cell transcriptomics study of human fetal livers (Supplementary Data **6**)  Supplementary Data 6

Genes (28): AZU1 C1QTNF4 CALR CFD CLEC11A CTSG ELANE KCNE5 LYZ MPO MS4A3 NUCB2 PLAC8 PRSS57 PRTN3 RETN RNASE2 RNASE3 RPLP1 RPS14 RPS19 SDF2L1 SERPINB1 SMIM24 SRGN SSR4 TSPO VAMP8
Column: 41467_2022_32266_MOESM9_ESM.xlsx-Data6-Unnamed_5
Caption: type markers defined by a single-cell transcriptomics study of human fetal livers (Supplementary Data **6**)  Supplementary Data 6

Genes (29): ANXA2 BLOC1S1 CAPG CSTA FCN1 H1-10 H4C3 HMGB2 LGALS1 LYZ MNDA NUP214 PLBD1 PYCARD RETN RNASE2 S100A11 S100A12 S100A4 S100A6 S100A8 S100A9 SELL STXBP2 TKT TOP2A TSPO UBE2C VCAN
Column: 41467_2022_32266_MOESM9_ESM.xlsx-Data6-Unnamed_6
Caption: type markers defined by a single-cell transcriptomics study of human fetal livers (Supplementary Data **6**)  Supplementary Data 6

Genes (30): ACP5 ADM AKAP12 CAV1 CAVIN2 CD36 CLDN5 CLEC1B CRHBP CTSL DNASE1L3 ECM1 FCN2 FCN3 FGF23 GNG11 HES1 IFITM3 KDR LYVE1 MARCKSL1 NTS OIT3 PLPP3 PRCP RAMP2 S100A16 STAB2 TCIM TM4SF1
Column: 41467_2022_32266_MOESM9_ESM.xlsx-Data6-Unnamed_7
Caption: type markers defined by a single-cell transcriptomics study of human fetal livers (Supplementary Data **6**)  Supplementary Data 6

Genes (196): A2M ACP5 ADAM15 ADD3 ADGRL4 ADM AKAP12 ANGPTL4 ANXA2 AP2S1 APLNR APP ARHGAP29 ARPC1B B4GALT1 BAALC BHLHE40 BTG1 CALCRL CALM1 CALR CAV1 CAVIN1 CAVIN2 CCDC85B CCND1 CD109 CD200 CD34 CD40 CD9 CD93 CDH5 CFP CLDN5 CLIC1 CMTM3 CMTM8 COTL1 CRIP2 CTSC DAB2 DDIT4 DEGS1 DLC1 DUSP1 DYSF ECSCR EGFL7 ELK3 EMCN ENG ENTPD1 EPHB4 ESAM ETS1 ETS2 F2R FAM107B FCGRT FKBP1A FLRT2 FLT1 FLT4 FSCN1 FXYD5 FXYD6 GIMAP4 GMFG GNG11 GYPC HAPLN1 HHEX HLA-E HPGD HSP90B1 HSPB1 HYAL2 ICAM1 ICAM2 IER2 IFI16 IGFBP4 IL32 INPP1 ITGB1 ITM2A ITM2B JAM3 JUN JUNB KANK3 KDR KLF6 LAPTM5 LDB2 LIMCH1 LPAR6 LXN LYPD2 MADCAM1 MAF MAP1B MARCKS MEF2C MMRN2 MRC1 MSN MYCT1 MYDGF MYL12A MYL6 NEFM NHERF2 NOSTRIN NPDC1 NPR3 NR2F2 NRP2 NT5E OLFML3 PDE4B PDIA3 PEA15 PECAM1 PHLDA1 PIM3 PLAAT3 PLK2 PLTP PLVAP PLXND1 PMP22 PPM1F PPP1R18 PRCP RALA RAMP2 RASGRP3 RDX RHOC RNASE1 RRBP1 S100A16 S100A6 SAT1 SCARB2 SCARF1 SELENOP SERPINH1 SGK1 SH3GL1 SHC1 SHE SLC27A3 SLC2A3 SMAGP SNX3 SOX4 SOX7 SPTBN1 STAB2 STING1 SYPL1 TACC1 TCF4 TCIM TCN2 TEK TFPI TFPI2 TGFB1 TGM2 THBD THSD1 THY1 TIE1 TIMP1 TIMP3 TINAGL1 TLNRD1 TM4SF1 TM4SF18 TMEM123 TMSB4X TNFRSF1A TPM3 UTRN VAMP5 VAT1 VWF WASF2 WWTR1 YWHAH ZEB1 ZFP36
Column: 41467_2022_32266_MOESM9_ESM.xlsx-Data6-Unnamed_8
Caption: type markers defined by a single-cell transcriptomics study of human fetal livers (Supplementary Data **6**)  Supplementary Data 6

Genes (43): ACSL3 ADGRG6 APOA4 CCL19 CCND3 CLSTN2 COL24A1 DENND2A DSG1 F10 F8 FAM135B FLT3 GLIPR2 GNAI2 GTSF1L ITPR3 KRAS LAMA5 LGI2 LIG1 MAST1 NRAS OFD1 OPN5 PAX5 PTPRO RAB33B SCARF1 SLC25A32 SLFN5 SLITRK6 SNX11 TATDN2 THRA TREH TTN UBR7 UGT2B4 UTS2R ZMYM4 ZNF865 ZP2
Column: 41467_2022_32266_MOESM11_ESM.xlsx-Data8-Unnamed_1
Caption: in 44 genes (94%) were validated by amplicon or capture-based deep sequencing (Supplementary Data **8**)  Supplementary Data 8

Genes (10): AFF1 CBL KMT2A LRRFIP2 MLLT1 MLLT3 PAX5 SORL1 SPI1 ZCCHC7
Column: 41467_2022_32266_MOESM16_ESM.xlsx-Data13-Unnamed_8
Caption: single dominant (VAF > 40%) or multiple RTK-RAS pathway mutations (Supplementary Figs. 5f and **13**)  Supplementary Data 13

Genes (11): COL24A1 FLT3 KRAS NEB NF1 NRAS PAX5 PIK3CA PIK3R1 PTPN11 TP53
Column: 41467_2022_32266_MOESM12_ESM.xlsx-Data9-Unnamed_1
Caption: recurrently mutated genes in infant ALL (Supplementary Data 7). First, WES was performed in 1**9**  Supplementary Data 9

Paper: PMC9427775 (part 2 of 2)
